Paper: PMC10712119
Source: Rummagene, which extracts columns of genes from supplementary tables. Genes are given as human symbols even where the study used another organism, and not in the table's order.

Column: 13293_2023_572_MOESM6_ESM.xlsx-Hoja1-Unnamed_2
Caption: XWAS signal, we calculated the X chromosome eQTLs in monocytes from women. We analyzed 22**6**  Additional file 6. cis-eQTLs identified on the X chromosome by cis-eQTL analysis of naïve female monocytes at nominal P-value < 5 × 10–8. A total of 1,097 cis-eQTLs, implicating 1,054 SNPs, 19 probes and 18 genes were identified on the X chromosome of naïve female monocytes. n_var_in_cis: the total number of variants tested in cis; dist_gene_var: the distance between the gene and the tested variant; var_position: the position of the variant; nom_pval: the nominal P-value of the association between the variant and the gene; r_squared: the correlation coefficient of the linear regression; slope: the slope (beta) of the linear regression; slope_se: the standard error of the beta
Genes (17): ZNF185, ANOS1, IDS, TRAPPC2, AP1S2, MAOA, BEX1, CHST7, PQBP1, FAM3A, TMEM187, TCEAL9, BEX4, GPR34, PLP2, TMLHE, ATP2B3

Column: 13293_2023_572_MOESM7_ESM.xlsx-Hoja1-Unnamed_2
Caption: to 819 genes. Applying a threshold PeQTL value of 5 × 10–8, we identified 109**7**  Additional file 7. cis-eQTLs identified in the X chromosome by cis-eQTL analysis of LPS-stimulated female monocytes at nominal P-value < 5 × 10–8. A total of 150 cis-eQTLs, implicating 94 SNPs, 9 probes and 8 genes were identified on the X chromosome of LPS-stimulated female monocytes. n_var_in_cis: the total number of variants tested in cis; dist_gene_var: the distance between the gene and the tested variant; var_position: the position of the variant; nom_pval: the nominal P-value of the association between the variant and the gene; r_squared: the correlation coefficient of the linear regression; slope: the slope (beta) of the linear regression; slope_se: the standard error of the beta
Genes (8): PLXNA3, SPANXD, TMEM255A, DUSP21, SLC25A43, ZNF185, FUNDC2, TMEM187
